Paper: PMC12317026
Gene lists read by software from the paper's tables and supplementary files (Rummagene). Names were converted to human gene symbols, whatever the organism studied; row order is not kept.

Column: 41419_2025_7871_MOESM1_ESM.docx-7-Gene_Name
Genes (14): ACTG1 ACTN4 DBN1 HSPA5 LIMA1 MYH9 MYO1C MYO1G PLEC SPTBN1 SREBF2 TUBA1C TUBA4A TUBB4B
